Source: Rummagene, which extracts columns of genes from supplementary tables. Genes are given as human symbols even where the study used another organism, and not in the table's order.

Genes (6): INPP5K PFKFB4 PPP1R16B PTPN12 PTPRB PTPRZ1
Column: medi-105-e47292.nxml-Table_1-mRNA; medi-105-e47292.nxml-Table_1-Ensemble_ID; medi-105-e47292.nxml-Table_4-mRNAs

Paper: PMC12851737
